Paper: PMC11431564
Source: Rummagene, which extracts columns of genes from supplementary tables. Genes are given as human symbols even where the study used another organism, and not in the table's order.

Column: genes-15-01159.nxml-Table_1-Gene
Genes (22): NSMCE1, RAD21, NCAPD2, NCAPH2, NCAPG2, STAG2, SMC6, NSMCE3, NSMCE4A, NSMCE2, SMC4, STAG1, SMC3, SMC5, NCAPH, PDS5B, SMC1A, EID3, SMC2, NCAPD3, NCAPG, PDS5A

Column: genes-15-01159.nxml-Table_1-Alias_Gene_Symbol
Genes (13): STAG2, NCAPH, NCAPD2, EID3, STAG3, NCAPG2, RAD21L1, NCAPD3, PDS5A, SMC2, STAG1, NSMCE4A, SMC4
